Gene lists read by software from the paper's tables and supplementary files (Rummagene). Names were converted to human gene symbols, whatever the organism studied; row order is not kept.

Genes (6): C2 C3 C4A C5 C6 C7
Column: 42003_2022_3944_MOESM4_ESM.xlsx-Fig1b-Grayscale_Data; 42003_2022_3944_MOESM4_ESM.xlsx-Fig1c-Grayscale_Data; 42003_2022_3944_MOESM4_ESM.xlsx-Fig1d-Grayscale_Data; 42003_2022_3944_MOESM4_ESM.xlsx-Fig1e-Grayscale_Data; 42003_2022_3944_MOESM4_ESM.xlsx-Fig1f-Grayscale_Data; and 1 more
Caption: Supplementary Data 1

Paper: PMC9481622
